Gene lists read by software from the paper's tables and supplementary files (Rummagene). Names were converted to human gene symbols, whatever the organism studied; row order is not kept.

Genes (10): SCN5A DES FLNC LMNA DSP TTN RBM20 PLN PKP2 BAG3
Column: euag153_supplementary_data.docx-10-Gene

Paper: PMC13522998
